Paper: PMC12658187
Source: Rummagene, which extracts columns of genes from supplementary tables. Genes are given as human symbols even where the study used another organism, and not in the table's order.

Column: 41598_2025_26175_MOESM2_ESM.docx-0-CRY1
Genes (74): NCOA2, KDM5A, RBPMS, TOB1, NAMPT, PPP1CA, CBX3, CPT1A, SERPINE1, TPH1, ROCK2, PTEN, KLF10, FBXL3, NPAS2, BMAL2, PRF1, ETV6, SLC9A3, RORB, BTRC, RORA, PROX1, SIX3, SFTPC, TH, TUBB3, STAR, PPARA, RBM4, BHLHE40, BHLHE41, RELB, AVP, TOP2A, METTL3, PER2, MAPK10, NR1D1, F7, UBB, CCAR2, CLOCK, PRKG2, NTRK3, DBP, SF3A3, SLC6A4, CRY2, PAX4, TOP1, HNF1B, PER1, ELOVL3, LGR4, CEBPB, MAPK9, BMAL1, HEBP1, EIF4G2, PPP1CC, RAI1, TAB2, CRTC1, CREB1, SIK1, MAGED1, NOCT, OPN4, NCKAP1, UBE3A, PPP1CB, PROK2, CREM

Column: 41598_2025_26175_MOESM2_ESM.docx-0-CSNK1E
Genes (73): NR1D2, GSTP1, HDAC3, SREBF1, TP53, TNFRSF11A, GSTM3, FBXL6, CUL1, ID2, FBXL22, CRH, UBC, HLA-DMA, PRMT5, OGT, FBXL17, IDI1, GHRL, KCNH7, MTA1, CREM, ADIPOQ, FBXL8, AZIN1, HS3ST2, HOMER1, G0S2, GHRHR, NFIL3, USP2, KLF9, CHRM1, GNAQ, PPARGC1A, ATOH7, SOX14, BTBD9, SIRT1, PER3, GFRA1, SKP1, PROK1, CDK4, MYBBP1A, ADA, PHLPP1, MYF6, TYMS, RPS27A, CSNK1D, PROKR1, EP300, UTS2, ZFR, TPH2, ERC2, ARNT2, GNA11, CAVIN3, PARP1, PML, CARTPT, UBA52, HSPA8, NCOR1, DNAJA1, FBXL12, OPN5, NR2F6, RBM4B, PDE6B, NRIP1

Column: 41598_2025_26175_MOESM2_ESM.docx-0-MTNR1B
Genes (73): AHR, AHCY, DRD3, SPSB4, AGRP, UTS2R, NKX2-1, TIMELESS, FBXW11, ATF5, PIWIL2, PSMA4, GFPT1, ADORA1, SRRD, KDM2A, UGP2, CHRNB2, UCP3, PPP2CB, SFPQ, CARM1, PURA, HNF4A, DDX5, SIN3A, HDAC1, NLGN1, CLDN5, HCRTR2, ATG7, TARDBP, NMS, EGR1, BTG1, NPS, CLDN4, RORC, NONO, SETX, SUMO3, HCRTR1, DDB1, KAT5, USP7, ADORA2A, PIGF, PROKR2, DDC, MTOR, SIRT6, PPP1R3C, CSF2, PTGDS, DRD1, GHRH, CDK1, DHX9, DYRK1A, SUMO1, SIAH2, PASD1, CST3, USP9X, ADRB1, CRX, THRAP3, DRD2, CIART, KCNA2, EGR3, AANAT, FBXW7

Column: 41598_2025_26175_MOESM2_ESM.docx-0-SUV39H1
Genes (72): ZFHX3, MAPK8, KCNMA1, NR3C1, ARNT, PRKCG, MED1, NCOA1, RXRA, CRTC2, FAS, LEP, HIF1A, DAZAP2, HTR7, OPN3, GSK3B, NGFR, PSPC1, HNRNPU, JUN, ATF4, HDAC2, CIPC, SMARCD3, NAGLU, ATR, TBL1XR1, NOS2, OPRL1, NTRK1, WDR5, MEF2D, HERPUD1, CRTC3, SUV39H2, EZH2, NR1H3, HELZ2, HNRNPD, CHD9, VAPA, DRD4, NPY2R, H2BC15, QKI, TBL1X, NCOA6, PPARG, JUND, MTTP, KMT2A, ID3, PRKAA2, MAGEL2, MEF2C, STBD1, ID4, ATF2, CHEK1, MC3R, IL6, USP46, CREBBP, KLF15, NCOA4, MTNR1A, KCND2, PRKAA1, PRKDC, ADCY1, TGS1
